Paper: PMC4495055
Gene lists read by software from the paper's tables and supplementary files (Rummagene). Names were converted to human gene symbols, whatever the organism studied; row order is not kept.

Column: pone.0131102.s002.docx-3-i_Genes_with_Me-CGI_in_hESCs
Caption: Authority (R0136). Their identity, provenance and culture conditions are summarised in table A in **S1 File**  Supporting Information Tables.(A). Summary of hESC lines employed in this study. (B) Methylation of X-linked gene-associated CGIs in hESC Lines. (C) CGIs removed from consideration as methylated in all hESC lines because of inconsistent behaviour between multiple reporters. (D) hESC-specific gene associated methylation. (E) Correlation of hESC-specific CGI methylation status and transcriptome. (F) Expressed genes with an associated CGI which is always methylated in hESCs and always unmethylated in somatic tissues. (G) Expressed genes with an associated CGI which is always unmethylated in hESCs and always methylated in somatic tissues. (H) Assessment of differential CGI methylation and differential gene expression between female hES lines. (I) Differentially methylated and expressed genes are strongly associated with the X chromosome in female hESC lines. (J) Enrichment and depletion of functional categories in Gene Ontology of genes with an associated CGI in the human genome. (K) Summary of GO analysis indicating over-represented functions of epigenetically defined biomarkers of hESCs. (L) Microarray probe data for selected candidate epigenetic biomarkers GLIS2, HMGA1 and PFDN5 in female hESC lines. (M) Sequences of siRNAs employed in this study. (N) Microarray probe data for XIST expression in female hESC lines. (O) Primers used for RT-qPCR analysis. (P) Primer sequences for amplification of indicated gene promoter region after chromatin immunoprecipitation for OCT4 in hESCs. (Q) Table listing unmethylated CGIs in hESCs and somatic tissues.(DOCX)  Click here for additional data file
Genes (31): ABHD12 ABHD14A ADAM11 ADCY1 ADRB1 AP1AR AP3B2 ARHGEF17 ARMC9 ARMH4 ASXL3 ATN1 ATP11B AZIN1 BCL6 C11orf91 CARS1 CBLN4 CCDC127 CCDC9 CCL28 CCM2 CIDEB COX16 CSMD3 EID2 IHO1 LRMDA PALM2AKAP2 PITHD1 SHCBP1L

Column: pone.0131102.s002.docx-3-i_Genes_with_Me-CGI_in_hESCs_1
Genes (37): CALY CELF2 CHST14 CTNND2 CTSA DAAM1 DAZAP1 DOCK9 DPP10 EEIG2 EGFLAM EIF2B4 FAM174B FANCC FGF18 FKTN FOXI3 FOXJ2 FOXQ1 GABRB2 GALNT1 GALNT9 GHSR GOLGA8B GRAMD1C GRHL3 GRIN2D GRWD1 HDAC4 HIP1 HMGCR HUNK ID4 IFNLR1 IGFBP3 MVB12B VPS26C

Column: pone.0131102.s002.docx-3-i_Genes_with_Me-CGI_in_hESCs_2
Genes (37): EEF1AKMT1 GSE1 KCNK12 KDM4C KLHL35 KRT10 LAMP1 LCOR LHX3 LINGO1 LTB4R LTB4R2 LTBP2 MAD1L1 MAFA MAP3K9 MAPKAPK3 MBD5 MBTPS1 ME2 METAP1 MFSD11 MGMT MLH1 MOGAT3 MRPL44 MRPL47 MSL2 MTERF4 MTFR1 MTHFD2L MYBL2 NAA15 NDUFB5 NDUFC1 NEURL2 NFATC1

Column: pone.0131102.s002.docx-3-i_Genes_with_Me-CGI_in_hESCs_3
Genes (38): NGEF NHLRC1 NKAPL NKPD1 NR2E1 NTAN1 NTNG2 NUMA1 NUP160 ODC1 OLFM1 OSR1 PAX1 PCDH17 PCDHGA11 PCDHGA2 PCDHGA3 PCDHGA6 PCDHGA8 PCDHGB7 PDE4A PDIA6 PDS5B PDXDC1 PFDN5 PHLPP1 PI4KA PLIN1 PNPLA6 PPM1J PRICKLE1 PRKAG2 PSMD3 PTGER3 PTPRN2 QRICH1 RAB15 SNU13

Column: pone.0131102.s002.docx-3-i_Genes_with_Me-CGI_in_hESCs_4
Genes (36): RAB3GAP1 RAD51B RASGRP2 RASSF4 RBBP6 RBBP7 RND2 RPP25 RSPH3 RUFY1 SACM1L SDR42E1 SEPTIN5 SH3GL1 SHB SHOX2 SIAH2 SLC12A4 SLC13A3 SLC16A8 SLC25A37 SLC2A14 SLC37A3 SLC6A9 SLC8A3 SLK SNAP29 SNX1 SNX13 SNX17 SPTBN4 SRSF2 ST6GALNAC6 SUV39H2 SYCP1 TBX18

Column: pone.0131102.s002.docx-3-i_Genes_with_Me-CGI_in_hESCs_5
Genes (29): CFAP44 TET1 TFCP2 TFG TLCD4 TMEM161B TNR TP53INP2 TPP2 TRIM39 TSLP TSPAN13 TSPYL5 TTBK2 TXNDC5 UBP1 VGLL4 VSTM2B WIPF3 WIPI1 WNK4 WNT3A WTIP ZBTB20 ZBTB34 ZFYVE16 ZNF219 ZNF688 ZYX

Column: pone.0131102.s002.docx-3-ii_Genes_with_UnMe-CGI_in_hESCs
Genes (32): ACER2 ALDH1L2 ANGEL1 ANKRD39 ANKRD53 APOB BAIAP2L2 BCAR1 BEND7 BMP4 C1orf174 CADM4 CARHSP1 CD79A CDCA4 CDH1 CDK10 CNTD1 COA3 COL23A1 EAF2 FAM110A FOXC1 FRAT2 GAS2L1 GATA6 ILDR2 INTS15 LDLRAD4 SACK1G TEDC2 UNKL

Column: pone.0131102.s002.docx-3-ii_Genes_with_UnMe-CGI_in_hESCs_1
Genes (38): GLIS2 GMIP GNAS GPRIN2 HMGA1 HOMER3 HS6ST1 HSH2D HTRA4 IQCB1 IRAK3 KANK4 KIRREL3 LENG1 LITAF LPAR2 MAP2K1 MCM2 MIB2 MSX1 MTM1 MUC4 NEFH P2RX4 PCDHA11 PCDHA12 PCDHA2 PCDHA4 PCDHA6 PCDHA9 PCDHAC1 PDE4A PGAM5 PITRM1 PLEKHA2 PRODH RAB40C RAI1

Column: pone.0131102.s002.docx-3-ii_Genes_with_UnMe-CGI_in_hESCs_2
Genes (32): CARMIL2 DYNC2I1 REXO4 RNASEH2C RNF7 RRAS RYR2 S1PR2 SCRN1 SHB SLC22A3 SLC25A42 SLC5A10 SNRPA1 SOX17 SRRM1 ST6GALNAC6 SUDS3 TAF6L TBX3 TEAD1 TJP1 TLCD4 TMC4 TMCO4 TOMM5 TSNARE1 ZC3H12D ZFPL1 ZMIZ1 ZNF354B ZNF586

Column: pone.0131102.s002.docx-5-ABHD12
Genes (15): AP1AR ARHGEF17 ARMC9 ATN1 ATP11B AZIN1 CARS1 CCDC127 CCDC9 CCM2 COX16 EID2 ENGASE PITHD1 SVIP

Column: pone.0131102.s002.docx-5-CTSA
Genes (15): CELF2 CHST14 DAAM1 DAZAP1 DOCK9 EEIG2 EIF2B4 FAM174B FANCC FKTN FOXJ2 GALNT1 GOLGA8B MVB12B VPS26C

Column: pone.0131102.s002.docx-5-GRIN2D
Genes (15): GRWD1 GSE1 HIP1 HMGCR HUNK ID4 IFNLR1 IGFBP3 KDM4C KRT10 LAMP1 LCOR LINGO1 MAD1L1 NINL

Column: pone.0131102.s002.docx-5-MAP3K9
Genes (15): EEF1AKMT1 MAPKAPK3 MBD5 MBTPS1 ME2 METAP1 MFSD11 MLH1 MRPL44 MRPL47 MSL2 MTERF4 MTFR1 MTHFD2L MYBL2

Column: pone.0131102.s002.docx-5-NARG1
Genes (15): NDUFB5 NDUFC1 NFATC1 NTAN1 NUMA1 NUP160 ODC1 OLFM1 PDIA6 PDS5B PDXDC1 PFDN5 PHLPP1 PI4KA SNU13

Column: pone.0131102.s002.docx-5-PNPLA6
Genes (15): PPM1J PRICKLE1 PRKAG2 PSMD3 QRICH1 RAB15 RAB3GAP1 RBBP6 RBBP7 RND2 RPP25 RSPH3 RUFY1 SACM1L SRSF2

Column: pone.0131102.s002.docx-5-SH3GL1
Genes (15): SIAH2 SLC12A4 SLC25A37 SLC37A3 SLC8A3 SLK SNAP29 SNX1 SNX13 SNX17 SPTBN4 SUV39H2 TET1 TFCP2 TFG

Column: pone.0131102.s002.docx-5-TMEM161B
Genes (14): TP53INP2 TPP2 TRIM39 TSPAN13 TTBK2 TXNDC5 UBP1 VGLL4 WIPF3 WIPI1 ZBTB34 ZFYVE16 ZNF219 ZYX

Column: pone.0131102.s002.docx-6-ANGEL1
Genes (6): ANKRD39 ANKRD53 BCAR1 BMP4 TEDC2 UNKL

Column: pone.0131102.s002.docx-6-C1orf174
Genes (6): CARHSP1 CDCA4 CDH1 CDK10 COA3 INTS15

Column: pone.0131102.s002.docx-6-EAF2
Genes (6): FRAT2 GAS2L1 GLIS2 GNAS GPRIN2 SACK1G

Column: pone.0131102.s002.docx-6-HMGA1
Genes (6): HOMER3 HS6ST1 IQCB1 LITAF LPAR2 MAP2K1

Column: pone.0131102.s002.docx-6-MCM2
Genes (6): P2RX4 PGAM5 PITRM1 PLEKHA2 PRODH RAB40C

Column: pone.0131102.s002.docx-6-RAI1
Genes (5): HELZ2 REXO4 RNASEH2C RNF7 RRAS

Column: pone.0131102.s002.docx-6-EDG5
Genes (6): SCRN1 SLC22A3 SLC25A42 SNRPA1 SRRM1 SUDS3

Column: pone.0131102.s002.docx-6-TEAD1
Genes (6): DYNC2I1 TJP1 TOMM5 ZFPL1 ZMIZ1 ZNF586

Column: pone.0131102.s002.docx-14-Gene
Genes (20): AFP BMP2 CDX2 GAPDH GATA2 GATA4 GATA6 GLIS2 HAND1 HMGA1 NANOG PAX6 PFDN5 POU5F1 SOX2 TET1 TET2 TET3 VEGFA YAP1
